Source: Rummagene, which extracts columns of genes from supplementary tables. Genes are given as human symbols even where the study used another organism, and not in the table's order.

Genes (6): BAG6, C6orf47, CLIC1, GPANK1, MSH5, PRB3
Column: peerj-13-20510-s001.xlsx-Sheet1-Genotypes; peerj-13-20510-s002.xlsx-Sheet1-Genotypes; peerj-13-20510-s003.xlsx-Sheet1-Genotypes; peerj-13-20510-s004.docx-0-Genotypes

Paper: PMC12717846
